Paper: PMC9140438
Gene lists read by software from the paper's tables and supplementary files (Rummagene). Names were converted to human gene symbols, whatever the organism studied; row order is not kept.

Column: genes-13-00840.nxml--Genes_Symbol
Caption: ten DEGs that were upregulated and downregulated based on the order of fold changes. **Table 2**  The previously known PCa biomarkers among our DEGsAMACRFOXA1KLK2KLK4PCA3DLX1HOXC6
Genes (6): HOXC6, FOXA1, AMACR, DLX1, KLK2, KLK4
